Source: Rummagene, which extracts columns of genes from supplementary tables. Genes are given as human symbols even where the study used another organism, and not in the table's order.

Genes (1037): ABCA4, ABCC3, ABTB1, ABTB3, ACAA2, ACADM, ACADVL, ACKR3, ACOT6, ACRBP, ACSF2, ACSM3, ACSS1, ACSS2, ADAMTS13, ADAMTS19, ADAP1, ADCY1, ADD3, ADGRV1, ADIRF, ADISSP, ADM, ADPRHL1, ADRA2A, AFAP1, AFAP1L2, AFF3, AGR3, AGTR1, AGXT, AHRR, AIF1L, AIFM2, AIFM3, AIMP2, AKAP3, AKT3, ALDH1A1, ALDH1A3, ALDH2, ALOX15B, ALPP, ALS2CL, ALX4, AMOT, AMPD3, ANAPC15, ANKRD6, ANO2, ANO5, ANOS1, ANTXR2, ANXA1, ANXA11, ANXA3, AOPEP, AP3B2, AP4S1, APBA1, APBA2, APBB1, APEX1, APOBEC3F, ARHGAP24, ARHGAP6, ARHGDIB, ARHGEF28, ARHGEF4, ARHGEF40, ARL2, ARL4C, ARMC9, ARMCX1, ARMH1, ARNT2, ARPIN, ARSD, ASB9, ASCL2, ASPNAT, ATOH8, ATP11B, ATP13A4, ATP2A3, ATP5MC1, ATP5MF, ATP6V0A4, ATP6V1B1, ATP7B, ATP8B2, ATP9A, B3GALT4, B3GNT4, B3GNT7, BACE2, BARX2, BASP1, BATF, BBC3, BCAS1, BCAS4, BCL2, BDKRB1, BDKRB2, BEX2, BEX3, BEX4, BEX5, BLVRA, BMF, BMP7, BPIFA2, BPIFB1, BRINP1, BRINP2, BSN, BTN3A2, C14orf132, C19orf18, C19orf33, C1QTNF6, C1R, C1RL, C1orf116, C1orf21, C1orf226, C20orf203, C2CD2, C2orf72, C5AR1, C5AR2, C6orf141, CA5B, CACNA1C, CACNA1H, CACNB1, CACNG1, CACNG4, CADM4, CALCR, CALHM2, CAMK2B, CARD19, CASP10, CASTOR2, CAV1, CAV2, CBFA2T3, CBLN2, CCDC110, CCDC170, CCDC3, CCDC71L, CCDC85A, CCDC87, CCDC9B, CCER2, CCNB1IP1, CCNJL, CCZ1, CD163L1, CD276, CD44, CD47, CD99, CDC14B, CDC42EP3, CDH1, CDH11, CDK6, CDNF, CDON, CEACAM19, CEACAM6, CEMIP2, CEP250, CERCAM, CERS4, CFAP61, CFAP68, CFAP70, CFL2, CHLSN, CHN1, CHRNE, CHST10, CHST3, CISD3, CITED4, CLCF1, CLTCL1, CLUL1, CLYBL, CMSS1, CMTM3, CMTM7, CNIH3, CNNM1, COA4, COBL, COL12A1, COL18A1, COL27A1, COL5A1, COL6A1, COL6A2, COL9A2, COLEC12, COLQ, COMMD4, COX5A, COXFA4, CPAMD8, CPE, CPPED1, CPQ, CPT1A, CRACD, CRACDL, CRIM1, CRIP1, CRYL1, CRYM, CST3, CTSH, CTSL, CTSZ, CWC25, CX3CL1, CXCL12, CXCL14, CYP1A1, CYP1A2, CYP2B6, CYP2J2, CYP2S1, CYP4B1, CYP4F12, CYP4F3, CYP4X1, CYRIA, CYTH3, DAB2, DAGLA, DBN1, DCDC2, DCLK2, DDX52, DEMA1, DENND2B, DENND3, DEPP1, DET1, DHRS2, DHRSX, DHX40, DIPK1B, DIRAS1, DKK1, DLC1, DLX3, DMGDH, DMTN, DNAI1, DNAJC2, DNM1, DNMBP, DOCK11, DOCK6, DOK5, DOK6, DPP10, DPYSL3, DPYSL5, DSCAM, DSP, DTD1, DUS4L, DUSP14, DUSP2, DYNLRB1, ECH1, ECM1, EDARADD, EDC3, EDEM2, EFEMP1, EFNA4, EFNA5, EHHADH, EIF3F, EIF6, ELF5, EML1, EMP1, ENTPD1, ENTPD3, ENTREP1, ENTREP2, EPB41L1, EPDR1, EPHA8, EPHB1, EPOR, ERBB2, ERP27, ESR1, ESRRB, F2RL1, FADS2, FADS3, FAHD2B, FAM107B, FAM114A1, FAM169A, FAM171A1, FAM209A, FAM209B, FAM3B, FAM47E, FANK1, FARP1, FAT3, FAU, FBLIM1, FBP1, FBXL20, FBXO2, FBXO44, FBXO6, FCGBP, FGD3, FGFR3, FIS1, FKBP7, FKBP9, FLVCR2, FOXD2, FOXN1, FOXP2, FRAS1, FREM2, FRMD3, FSCN1, FSTL1, FSTL4, FYN, FZD3, GABARAPL1, GABRB3, GABRE, GADD45G, GALNT16, GAS6, GATA4, GBP2, GBP3, GCGR, GDF5, GDPD3, GFRA1, GGTA1, GLB1L2, GLIS1, GNAQ, GNB4, GNG4, GNG7, GOLM1, GP6, GPAT3, GPC2, GPC5, GPC6, GPER1, GPM6B, GPNMB, GPR143, GPR158, GPR161, GPR179, GPR68, GPR83, GPSM1, GPX8, GRB10, GRB7, GREB1, GRIK3, GRIK5, GSDMB, GSN, GSTA4, GSTM3, GUCA1B, HABP4, HCLS1, HENMT1, HEY2, HGD, HIP1, HMGCL, HMGCS2, HMOX1, HMX1, HNMT, HOMER2, HOXB13, HOXB6, HOXB7, HOXB9, HOXD9, HPGD, HRH1, HSD17B11, HSD17B3, HSPB1, HSPB8, HSPBAP1, HTR7, HYCC1, ID1, ID3, ID4, IER5L, IFI35, IFITM10, IFITM3, IFNLR1, IGDCC3, IGFBP3, IGFBP4, IGSF21, IKZF3, IL17RE, IL18, IL1RN, IL2RB, IL6ST, IMMP2L, ING4, INPP4B, INPP5K, INSM1, INSYN1, IRF5, IRS2, IRX4, ITGB6, ITGB7, JADE2, JUP, KCNG1, KCNK13, KCNK15, KCNK3, KCNK5, KCNN2, KCNN4, KHDRBS3, KIF12, KIF1A, KIF3C, KIF7, KIFAP3, KIFC3, KLF5, KLF7, KLF8, KLHDC9, KLHL5, KLK10, KLK11, KLK12, KRT15, KRT4, KRT8, KRT80, KRTAP5-10, L1CAM, L3MBTL3, LAMA3, LAMB1, LANCL2, LAPTM4B, LARP6, LASP1, LASP1NB, LDHB, LGALS3, LGALS4, LHX6, LIN7A, LIPH, LOC728743, LONRF2, LOXL4, LPAR6, LPCAT1, LRATD1, LRFN1, LRFN4, LRP2, LRRC32, LRRN2, LTO1, LXN, LY6G6C, LYN, LYPD6B, LYRM9, LYZ, MACROD1, MACROH2A2, MAML2, MAN1A1, MAP10, MAP1B, MAP1LC3A, MAP3K7CL, MAP3K8, MAP4K4, MAP6, MAP6D1, MAPK10, MAPK12, MAPK15, MAPT, MAT1A, MATCAP2, MATK, MATN2, MB, MBOAT1, MCAM, MCTP2, MDGA1, MDK, ME1, MED1, MED24, MERTK, MET, METRNL, MGAT5B, MGLL, MGP, MICAL1, MICAL2, MID1, MIEN1, MISP, MLLT6, MLXIPL, MMEL1, MOCS1, MOCS3, MOSPD3, MPP7, MPPED2, MRPL16, MRPL27, MRPL45, MRPL48, MRPS21, MRPS23, MSI1, MSL3B, MSRB3, MTMR4, MTUS1, MUC1, MUC6, MUCL1, MVP, MX2, MXRA5, MYH14, MYH7B, MYL12A, MYL12B, MYO10, MYO15A, MYO1B, MYO5A, MYOF, MYPN, MYZAP, NATD1, NCALD, NDRG1, NDRG2, NDRG4, NEDD9, NEIL2, NEO1, NFATC1, NINL, NKAIN1, NKPD1, NKX2-3, NLGN4X, NLRP2, NLRX1, NMB, NOP16, NOSTRIN, NPIPB6, NPR3, NPY1R, NRCAM, NRP1, NRP2, NRXN3, NTN1, NUDT10, NUDT7, NUMBL, NXNL2, NYNRIN, OCIAD2, OGDHL, OLFM1, OLFM2, OLR1, OPTN, OR10J1, ORMDL3, OSR2, P2RX2, PAAF1, PACSIN1, PADI2, PALLD, PALM, PANX2, PAPSS2, PAQR8, PARP4, PARVB, PCDH10, PCDH19, PCDH9, PCDHB9, PCDHGC3, PCGF2, PCGF5, PCP4, PCTP, PDAP1, PDE2A, PDE9A, PDGFRL, PDIA2, PDLIM1, PDLIM3, PDX1, PEX11A, PFDN4, PFN2, PGAP3, PGBD5, PGM2L1, PGM5, PGR, PHB1, PHF21B, PHLDA3, PHYH, PIEZO2, PIGU, PIK3IP1, PILRA, PIP4K2B, PIR, PITPNM2, PITPNM3, PKD1L2, PKIA, PKIB, PKIG, PKP1, PKP2, PLA2G2A, PLA2R1, PLAAT2, PLAAT3, PLAC8L1, PLCD3, PLCE1, PLCG2, PLEKHG4B, PLEKHG5, PLEKHG6, PLIN1, PLIN2, PLXDC2, PLXNA4, PNMT, PNPLA4, PODXL2, POF1B, POLR2J, POU2AF3, PPEF2, PPP1R3C, PPP2R2B, PPP3CC, PRDM16, PRELP, PREX1, PRKD3, PROSER2, PRPS2, PRTG, PRUNE2, PSAT1, PSCA, PSG4, PSMB3, PSMD1, PSMD3, PTGER3, PTGES, PTGES2, PTPRN2, PTRH2, PUS1, PXDC1, PXDN, RAB32, RAB3IL1, RAD51C, RAE1, RAI2, RAPGEFL1, RARA, RARG, RASA3, RASGRP1, RASL10B, RASSF2, RBM20, RBM24, RBM38, RBP1, RBPMS, RFTN1, RFX1, RGS11, RGS7, RHOBTB1, RHOBTB3, RIMKLB, RIMS4, RIN2, RIPOR1, RMND1, RNF122, RNF43, ROCK2, RPH3AL, RPL19, RPL23, RPL27A, RPL39L, RPS17, RPS6KA2, RRAS2, RSAD1, RTF2, RYR3, S100A10, S100A4, S100A6, S100P, S1PR2, SACK1E, SAMD4A, SARM1, SAT1, SATB1, SCAMP5, SCARA3, SCGB1D2, SCGN, SCIN, SCML1, SCNN1A, SCNN1B, SCNN1G, SCUBE2, SDC2, SDR16C5, SEC61G, SEMA3B, SEMA3E, SEMA4F, SEMA5A, SEMA7A, SENP3, SERGEF, SERP2, SERPINA1, SERPINA3, SERPINE2, SFTPA2, SGCB, SGPP1, SGSM1, SH3BGRL2, SH3TC2, SHC2, SHISA2, SIAE, SIAH2, SIM2, SIMC1, SKAP2, SLAIN1, SLC13A3, SLC16A9, SLC1A1, SLC25A48, SLC26A2, SLC29A4, SLC2A1, SLC35D2, SLC43A1, SLC43A2, SLC66A3, SLC6A14, SLC6A3, SLC7A2, SLC8B1, SLC9B2, SMAD9, SMAGP, SMARCA1, SMG8, SMKR1, SMO, SMOX, SMPDL3A, SMS, SNF8, SNN, SNTA1, SNX10, SOCS3, SOD3, SORBS2, SORBS3, SOWAHB, SOX11, SOX15, SOX6, SPA17, SPATA20, SPATA7, SPSB1, SPTB, SRC, SRI, ST3GAL2, ST3GAL4, ST3GAL5, ST6GAL2, STAC2, STARD13, STARD3, STAT5B, STC2, STMN3, STOML2, STON1, STX16, STXBP1, STXBP5L, SULF2, SULT2B1, SUPT4H1, SUSD3, SVEP1, SVOPL, SYDE1, SYK, SYNDIG1, SYNPO, SYNPO2L, SYT7, SYTL5, TADA2A, TAF10, TAFA5, TARP, TBC1D1, TBC1D3F, TBX2, TBXAS1, TCAP, TCEAL8, TCF7L1, TCHH, TCN1, TDRP, TEAD1, TENM2, TENM3, TENM4, TEX14, TFAP2C, TFF1, TFF3, TGFBI, TGFBR2, TGM1, THEM4, THRA, TIMP2, TLCD2, TM7SF2, TMBIM1, TMC5, TMCC3, TMEM101, TMEM139, TMEM150C, TMEM178B, TMEM229B, TMOD2, TMPRSS3, TMSB4X, TNFAIP2, TNFRSF19, TNFRSF25, TNFSF15, TNNT2, TOMM34, TP53, TPD52L1, TPPP, TPST1, TRAPPC1, TRIM29, TRIM38, TRIM5, TRMT112, TRMT61A, TRNP1, TRPC4AP, TRPM2, TSACC, TSHZ2, TSPAN12, TSPAN5, TSPAN6, TSPOAP1, TUB, TUBA1A, TUBB2A, TUBB3, TUBB6, TWIST1, TXNIP, UBE2QL1, UBE2Z, UCP2, UFSP1, UGCG, UNC13D, UPP1, UQCC1, URM1, USHBP1, UST, VAPB, VASH1, VGLL1, VIM, VIPR2, VSIG2, VSTM2L, VWA5B2, WHRN, WLS, WNT11, WNT4, WNT5B, WTIP, WWOX, XYLT1, YBX3, YPEL2, ZBED1, ZBED8L, ZBTB10, ZBTB18, ZBTB20, ZDHHC11, ZFHX4, ZMIZ2, ZMYND12, ZNF134, ZNF135, ZNF185, ZNF19, ZNF219, ZNF287, ZNF347, ZNF394, ZNF415, ZNF419, ZNF433, ZNF438, ZNF441, ZNF471, ZNF486, ZNF491, ZNF518B, ZNF547, ZNF552, ZNF563, ZNF618, ZNF625, ZNF626, ZNF665, ZNF763, ZNF813, ZNF844, ZNF853, ZNRF1, ZSCAN18, ZSCAN2, ZSWIM4, ZYX
Column: 44321_2024_88_MOESM6_ESM.xlsx-Sheet1-Unnamed_33

Genes (1923): A1BG, AASDH, ABCB10, ABCB6, ABCD3, ABCG2, ABHD11, ABHD14A, ABHD3, ABI2, ABL2, ABR, ACAA1, ACAA2, ACADL, ACADVL, ACAP3, ACAT2, ACOT2, ACP6, ACSF2, ACSS1, ACSS2, ACTN1, ACTR10, ACTR1B, ACVR1C, ACVR2A, ACY3, ADAM10, ADAMTS1, ADAMTS17, ADAMTS19, ADAMTSL5, ADAT2, ADGRA3, ADGRB2, ADGRG5, ADGRV1, ADO, ADRA2A, AEBP2, AFAP1, AFG3L2, AGA, AGBL3, AGO2, AGPAT2, AHDC1, AIG1, AK8, AKAP1, AKIP1, ALDH4A1, ALG2, ALG5, ALG8, ALOXE3, ALS2, ALYREF, AMD1, AMIGO3, AMZ2, ANAPC16, ANGEL2, ANGPTL6, ANKEF1, ANKHD1-EIF4EBP3, ANKMY1, ANKRD11, ANKRD18A, ANKRD28, ANKRD36, ANKRD36B, ANKRD36C, ANKRD39, ANKRD40, ANKS3, ANOS1, ANXA2R, ANXA5, AOC3, AP1AR, AP1S1, APBB3, APLF, APLP2, APOBEC3A, APOO, APP, APPL1, AQP11, ARAP2, ARAP3, ARB2A, ARF3, ARHGAP11B, ARHGAP44, ARHGEF10, ARHGEF19, ARHGEF25, ARHGEF28, ARHGEF40, ARHGEF7, ARID2, ARID3A, ARID5A, ARL1, ARL2, ARL6IP5, ARMC7, ARMCX5, ARRDC1, ARSD, ASAP1, ASB7, ASH2L, ASPM, ASPNAT, ASTL, ATG16L2, ATG4C, ATG4D, ATG9B, ATL2, ATM, ATOSB, ATP13A1, ATP1A2, ATP2A2, ATP2C1, ATP5F1B, ATP5F1D, ATP6V0A1, ATP6V0C, ATP6V1E1, ATP6V1G2, ATXN7L3, AXL, B3GALNT2, B3GAT3, B3GNT2, BAAT, BAHCC1, BATF, BBS2, BBS7, BCL2L2, BCL3, BCOR, BFAR, BFSP2, BIN1, BIRC3, BLOC1S6, BOLA3, BORA, BORCS5, BRCA2, BRCC3, BRD4, BRICD5, BRINP1, BRINP2, BRPF1, BRSK1, BSN, BST2, BUD23, BUD31, C15orf61, C16orf86, C19orf44, C1RL, C1orf122, C20orf96, C2CD5, C2orf42, C2orf69, C3orf38, C3orf52, C4orf33, C4orf46, C5AR1, C5orf15, C8orf33, C8orf34, C9orf78, CA8, CACNA1G, CACNA2D2, CADM4, CALML4, CALML6, CAMKMT, CAND1, CANX, CAP2, CAPN9, CAPRIN1, CARD8, CARMIL1, CARNMT1, CARS1, CASC3, CASKIN2, CATSPER2, CATSPERZ, CBL, CBX8, CC2D1B, CCAR1, CCDC106, CCDC125, CCDC127, CCDC134, CCDC138, CCDC142, CCDC15, CCDC157, CCDC17, CCDC170, CCDC24, CCDC28A, CCDC32, CCDC6, CCDC62, CCDC74A, CCDC74B, CCDC83, CCDC86, CCN2, CCNB1, CCNDBP1, CCNE1, CCNK, CCNL1, CCNO, CCNT1, CCNT2, CCNY, CCPG1, CCSER2, CCT7, CD1D, CD276, CD2AP, CD59, CD83, CD9, CDADC1, CDC14B, CDC40, CDC50B, CDC5L, CDC7, CDCA2, CDCA8, CDH7, CDIN1, CDK5R1, CDK8, CDKN1B, CDON, CDYL2, CEBPZOS, CECR2, CELF4, CENPK, CENPL, CEP104, CEP162, CEP43, CEP55, CEP63, CEP83, CEP95, CERK, CERT1, CETN3, CFAP410, CFAP53, CFHR3, CGN, CGREF1, CHAC2, CHAF1A, CHCHD1, CHCHD10, CHCHD3, CHD1L, CHEK1, CHGA, CHMP1A, CHMP2B, CHMP3, CHPT1, CHRM1, CHST14, CHST3, CIAPIN1, CIDEB, CILK1, CIRSR, CISD3, CKMT1B, CLCF1, CLCN2, CLDN1, CLDN23, CLDN3, CLDND1, CLIC3, CLINT1, CLNS1A, CLOCK, CLTA, CLTRN, CMC1, CMC2, CMPK2, CMTM6, CMYA5, CNBP, CNFN, CNIH3, CNIH4, CNNM1, CNOT4, CNPY2, COG5, COL1A1, COL27A1, COL2A1, COL9A2, COLEC12, COMMD9, COPG2, COPS8, COQ10A, CORIN, COX15, COX20, COX5A, COX6C, COX7A2L, CP, CPLX3, CPS1, CPSF1, CRAT, CRIP1, CRIP3, CRIPT, CRNKL1, CRYBB2, CSF1, CSKMT, CSNK2A3, CSTF3, CTCF, CTDSPL, CTDSPL2, CTSB, CTSH, CUL5, CWC15, CWC27, CX3CR1, CXCL16, CXorf38, CYCS, CYFIP2, CYGB, CYP1B1, CYP2J2, CYP4F3, CYP4Z1, CYSRT1, CZIB, DACH1, DAGLA, DAPK3, DARS2, DBT, DCBLD1, DCK, DCST1, DCTN1, DCUN1D4, DCUN1D5, DDIT4, DDT, DDX10, DDX46, DDX50, DDX59, DEGS1, DENND10, DENND4C, DEPTOR, DFFB, DGKD, DGKZ, DHX29, DHX35, DHX37, DIDO1, DIRAS1, DIS3L, DISP3, DLC1, DLG4, DLST, DMAC2L, DNAAF10, DNAAF5, DNAH6, DNAI4, DNAJB2, DNAJC11, DNAJC15, DNAJC8, DNAL4, DNM1L, DNTTIP1, DOCK8, DOK4, DOP1A, DOT1L, DPH6, DPY19L1, DRAXIN, DRC3, DSCC1, DST, DUS3L, DUSP12, DUSP5, DUSP7, DVL2, DYM, DYNC1LI1, DYNC2I2, DYNC2LI1, DYNLT2B, DZIP1L, DZIP3, E2F2, E2F7, EAF2, ECSIT, EEF1A1, EEF1AKMT2, EEF1D, EEF2, EEFSEC, EEIG2, EFEMP2, EGR3, EHHADH, EID3, EIF2D, EIF3L, EIF4E2, EIF4E3, EIF4EBP1, EIF4EBP2, EIF4G1, EIPR1, ELF4, ELFN1, ELK4, ELMO3, ELOB, ELOVL7, EMG1, EMID1, EML4, EMP1, EMX1, ENO4, ENPP3, ENTPD2, ENTREP2, ENY2, EOLA2, EOMES, EPB41, EPC1, EPHX2, EPN1, EPS15L1, EPS8, EPSTI1, ERCC6, ERCC6L2, ERGIC1, ERGIC3, ERI2, ERLEC1, ERMP1, ERO1B, ERVV-1, ESCO2, ESF1, ESPL1, ESYT1, ETV2, ETV4, EVPL, EXD3, EXO1, EXOC3, EXOSC2, EXOSC5, EXPH5, F7, FAAH2, FABP7, FAIM, FAM114A1, FAM117A, FAM120C, FAM124A, FAM131C, FAM177A1, FAM219B, FAM234B, FAM25A, FAM3A, FAM3B, FAM53B, FAM89A, FAM91A1, FANCE, FANCF, FAT1, FBL, FBRS, FBXL15, FBXL17, FBXL5, FBXL8, FBXO16, FBXO25, FBXO4, FBXO7, FBXW5, FBXW8, FCF1, FDX1, FDXACB1, FEN1, FERRY3, FEZ2, FGD4, FGD6, FGFR2, FGFR4, FHIP2A, FIBP, FILIP1, FILIP1L, FITM2, FLACC1, FLAD1, FLOT2, FLVCR1, FMNL2, FNDC4, FOXN2, FOXO4, FRMD3, FRZB, FTSJ1, FUCA1, FZD2, FZD6, G6PC3, GABPA, GABPB1, GABPB2, GABRE, GAD1, GALNT14, GALNT2, GALNT6, GALT, GANC, GAR1, GAS2L3, GATA2, GATAD2A, GATD3, GBA1, GBF1, GCDH, GDE1, GDF11, GDPGP1, GEM, GEMIN5, GEMIN6, GEMIN7, GET3, GFOD1, GGA2, GGPS1, GHITM, GIPC1, GIT1, GLCE, GLIS2, GLO1, GLRB, GLRX3, GLS2, GLT8D1, GLTP, GMPPA, GNA12, GNAI2, GNAT1, GNB1, GNB2, GNE, GNG12, GNG13, GOLGA2, GOLGA4, GOLGA7B, GON4L, GOSR2, GPATCH3, GPC2, GPCPD1, GPER1, GPHRA, GPLD1, GPM6B, GPNMB, GPR153, GPR27, GPR68, GPS1, GPSM1, GREB1, GRHL2, GRHPR, GRIK2, GRPEL1, GSAP, GSE1, GSK3B, GSKIP, GSTCD, GSTM1, GSTO2, GTF2E2, GTF2I, GTF2IRD2B, GTF3C1, GTF3C3, H1-0, H2AX, H2BC11, HABP4, HACL1, HAL, HARS1, HAUS3, HCAR1, HCFC2, HCN2, HDAC1, HDAC10, HDGF, HDHD2, HECTD1, HELT, HES1, HEXIM2, HIBADH, HID1, HINT1, HK1, HK3, HLA-DQB2, HLA-DRB1, HLX, HM13, HMBOX1, HMBS, HMCES, HMGCS1, HMGN3, HNRNPK, HOMER1, HOOK1, HOXA11, HOXC5, HPDL, HPX, HS6ST1, HS6ST2, HS6ST3, HSCB, HSD11B2, HSD17B10, HSD17B4, HSF2BP, HSF4, HSP90AA1, HSPA14, HSPA1L, HSPA5, HSPBP1, HTRA1, HTRA2, HYAL2, IAH1, ICE2, IDH1, IDH2, IDH3A, IER2, IER5, IFFO2, IFT20, IFT22, IFT74, IFT80, IFT81, IGFBP4, IGSF5, IGSF9B, IKBKG, IKZF5, IL17REL, IL18BP, IL1RAP, ILF2, IMP4, IMPA1, INO80C, INPP1, INPP5B, INPP5F, INSYN1, INTS1, INTS13, INTS2, INTS3, INTS6, INVS, IPO11, IPO4, IPO8, IQCB1, IQCE, IQCK, IRF2, IRF5, IRF8, ISCA2, ISCU, ISL2, ISYNA1, ITGA5, ITGAE, ITIH4, ITM2B, ITPKC, ITPR3, ITPRID2, ITPRIPL2, IZUMO4, JAGN1, JAKMIP1, JARID2, JMY, KANK3, KANSL1, KAT6A, KATNAL2, KCNAB1, KCNJ14, KCNK1, KCTD1, KCTD2, KCTD6, KDM5C, KIAA0930, KIAA1549, KIF11, KIF12, KIF13A, KIF1B, KIF21A, KIF27, KIF3A, KIFBP, KIFC1, KIN, KISS1, KLC4, KLF4, KLHDC1, KLHL12, KLHL18, KLHL32, KLHL36, KLRF1, KMT2A, KMT2C, KRI1, KRT13, KRT19, KYAT1, LANCL2, LAPTM4A, LCLAT1, LCN12, LDAH, LDB1, LDLRAD3, LEMD3, LEPR, LEPROTL1, LGALS3, LHFPL6, LIAT1, LIG1, LIMD1, LIN7A, LIPC, LMAN2, LMAN2L, LMCD1, LMF2, LMNTD2, LMO4, LMO7, LNPK, LNX1, LONP2, LONRF3, LPIN1, LRFN3, LRP1, LRP5, LRRC24, LRRC73, LRRC8B, LRRD1, LRRK1, LRTM2, LSM11, LURAP1, LXN, LY6G5C, LYG1, LYPLA1, LYPLAL1, LYRM4, LYSMD4, M6PR, MAD1L1, MAFA, MAGI2, MAK, MAML1, MAN1B1, MAN2C1, MANBAL, MAP1B, MAP2K3, MAP3K12, MAP9, MAPK8, MAPKAPK3, MAPKBP1, MAPRE3, MAPT, MAT2B, MATCAP1, MATR3, MAVS, MBOAT1, MCAM, MCF2, MCL1, MCPH1, MCRS1, MCTP1, MCTS1, MCTS2, MDK, MDM2, MDM4, MDN1, ME1, MEA1, MEAF6, MECP2, MED21, MED7, MEGF6, MEMO1, MEPCE, MEST, METTL1, METTL15, METTL25, METTL2A, MFSD11, MFSD12, MFSD2B, MGAT4C, MIA3, MIB2, MICA, MICALL1, MICOS13, MID2, MIEF1, MINDY1, MIP, MIPEP, MIS18A, MIS18BP1, MISP, MITF, MIX23, MKRN1, MKS1, MLEC, MLF2, MLKL, MLPH, MLST8, MMADHC, MMGT1, MMP11, MORC3, MORN1, MPDU1, MPHOSPH8, MPL, MPP1, MPPED2, MPST, MPV17, MPZL1, MREG, MROH8, MRPL11, MRPL18, MRPL33, MRPL51, MRPL52, MRPL9, MRPS23, MRPS28, MRS2, MRTFA, MRTFB, MSANTD1, MSANTD2, MSH2, MSH4, MSH5, MSH6, MST1, MTA1, MTFMT, MTG1, MTG2, MTMR1, MTMR3, MTRF1, MUC1, MUC20, MUS81, MVK, MX1, MX2, MXD3, MXI1, MXRA5, MXRA7, MYEF2, MYH11, MYLIP, MYLK3, MYO5A, MYO6, MZB1, NADK2, NADSYN1, NAGA, NAIF1, NAP1L1, NAPRT, NAPSA, NAT1, NAV1, NBEAL1, NBEAL2, NBN, NBPF10, NCBP2AS2, NCEH1, NCKAP1, NCOA2, NDFIP2, NDRG1, NDRG2, NDUFA10, NDUFA2, NDUFB6, NDUFB7, NDUFB9, NDUFS1, NDUFV2, NECAP2, NEIL1, NEIL2, NELFB, NEO1, NETO2, NEURL1, NEURL2, NF2, NFE2L1, NFIL3, NFKBIA, NFRKB, NFX1, NHEJ1, NIFK, NIN, NKAIN1, NKD2, NKIRAS2, NLRX1, NME1, NMNAT3, NMT2, NOA1, NOB1, NOC4L, NOCT, NOL4L, NOMO2, NONO, NOTCH1, NOVA1, NPM2, NR6A1, NRDC, NSMCE3, NSMCE4A, NSUN2, NT5C3B, NTHL1, NTPCR, NUDT13, NUP107, NUP160, NXPH4, OARD1, OAT, ODAD1, ODR4, OOSP1, ORAI2, ORAI3, ORC1, ORC5, ORMDL1, ORMDL3, OSBP2, OSER1, OTOR, OTUB1, OTUB2, OTUD7B, OTULIN, OVCA2, OVOL2, OXCT1, OXTR, P2RY6, P4HA2, PABIR3, PABPC1, PADI3, PAFAH1B3, PAK6, PALLD, PAM, PAWR, PAX2, PBLD, PBRM1, PCBP4, PCDHB11, PCDHB12, PCDHB13, PCDHB6, PCDHGA11, PCDHGA2, PCDHGA6, PCDHGB6, PCYOX1L, PDCD5, PDE1A, PDE6D, PDHA1, PDK4, PDLIM7, PDPR, PDXK, PDXP, PDZD7, PDZD8, PEDS1, PEF1, PELI1, PER3, PEX11A, PEX11B, PEX13, PFDN2, PFDN4, PFDN6, PGAP6, PGGT1B, PGM1, PGRMC2, PHAX, PHETA2, PHF13, PHF19, PHF24, PHF5A, PHIP, PHKG1, PHLDB2, PHLPP1, PHTF1, PHYHIPL, PI4K2B, PIAS4, PIGF, PIGH, PIGL, PIH1D2, PIK3R2, PINK1, PIP5K1A, PIP5K1B, PIR, PITHD1, PITX1, PKN1, PLA2G12A, PLA2G4B, PLAAT3, PLCB2, PLCB4, PLCE1, PLCH2, PLCL1, PLD3, PLD6, PLEKHA1, PLEKHA6, PLEKHA8, PLEKHF1, PLEKHH1, PLEKHJ1, PLEKHO1, PLIN3, PLK1, PLOD1, PLXNA2, PLXNB1, PMEL, PMFBP1, PNMA1, PNN, POLD3, POLDIP2, POLDIP3, POLE, POLG2, POLR2J, POLR3F, POLR3GL, POLR3H, POMGNT2, POT1, POU3F1, PPCDC, PPCS, PPFIA3, PPFIBP1, PPIF, PPIG, PPM1E, PPME1, PPP1CC, PPP1R10, PPP1R16A, PPP1R26, PPP1R3B, PPP1R3C, PPP1R3F, PPP2R2C, PPP2R3A, PPP2R5A, PPP2R5C, PPP2R5E, PPP4R2, PRC1, PRCC, PRDX6, PRELP, PREP, PRICKLE3, PRICKLE4, PRIM2, PRIMA1, PRIMPOL, PRKAG2, PRKD2, PRKDC, PRKX, PRLR, PRMT2, PRMT5, PRMT9, PRNP, PROSER1, PRP4K, PRPF19, PRPF31, PRRC2A, PRSS41, PRSS53, PRUNE1, PSCA, PSMA2, PSMA6, PSMB3, PSMC1, PSMD2, PSMD3, PSME3IP1, PSME4, PTAFR, PTCD2, PTGES, PTGR1, PTK2, PTPA, PTTG1IP, PUM1, PURA, PUS10, PUS7L, PWWP2A, PWWP3B, PYGO2, PYM1, PYROXD1, QNG1, QRICH2, QTMAN, QTRT1, R3HCC1, R3HDM1, RAB11FIP2, RAB11FIP3, RAB11FIP5, RAB21, RAB35, RAB5B, RAB6B, RABAC1, RABEP2, RAC1, RAD51C, RAI1, RALA, RANBP3, RAP1GAP2, RAP2C, RAPGEFL1, RASAL3, RB1, RBBP6, RBFOX2, RBL2, RBM12, RBM3, RBM38, RBM39, RBM45, RBM7, RBM8A, RCL1, RDX, REEP5, REL, RFC2, RFESD, RFFL, RGL3, RGMB, RGN, RGPD3, RHEBL1, RHOA, RHOG, RHOV, RIBC1, RIBC2, RICTOR, RIIAD1, RILP, RIPK2, RIPOR2, RIPOR3, RMDN3, RNF103, RNF11, RNF111, RNF114, RNF130, RNF145, RNF148, RNF170, RNF20, RNF212B, RNF224, RNF31, RNF8, ROBO1, ROM1, RORA, RPAIN, RPL23, RPL31, RPL35, RPL35A, RPL37A, RPL6, RPP25, RPS10, RPS11, RPS14, RPS15A, RPS25, RPS28, RPS6KC1, RPS7, RPTOR, RPUSD2, RPUSD3, RRAGA, RRAS, RRAS2, RREB1, RRM2B, RRP8, RSBN1L, RSRC1, RTCA, RTF1, RTL8B, RTL8C, RTN4R, RUNDC3A, RUNX2, RUNX3, RWDD2A, RXRA, S100PBP, S1PR2, SAC3D1, SACK1G, SACK1H, SAE1, SAFB, SAMD11, SAMTOR, SAP130, SAP18, SAR1A, SARAF, SASS6, SC5D, SCAF8, SCAMP5, SCARF1, SCGB2B2, SDCCAG8, SDHA, SDK1, SDR16C5, SEC14L1, SEC24D, SEC63, SECISBP2L, SELENON, SELENOS, SEMA4D, SEMA4G, SENP7, SEPHS2, SERF2, SERPINB6, SERTAD3, SETDB2, SF3B1, SF3B2, SFMBT1, SFPQ, SFXN2, SFXN3, SGCB, SGO1, SH2D3A, SH3BGRL2, SH3BGRL3, SH3BP4, SH3BP5, SHC2, SHLD2, SHQ1, SHROOM4, SIAH2, SIDT2, SIK2, SIK3, SIKE1, SIPA1, SIRT6, SIX1, SKIC8, SKIDA1, SLAMF9, SLC10A3, SLC10A6, SLC11A1, SLC11A2, SLC12A4, SLC12A6, SLC12A7, SLC19A1, SLC1A5, SLC25A12, SLC25A16, SLC25A18, SLC25A21, SLC25A28, SLC27A6, SLC2A11, SLC2A13, SLC2A8, SLC30A3, SLC33A1, SLC35B4, SLC35F1, SLC36A1, SLC37A2, SLC39A9, SLC3A2, SLC43A2, SLC43A3, SLC52A3, SLC5A11, SLC6A9, SLC8B1, SLF1, SLFN11, SLITRK5, SMAD2, SMARCA2, SMIM14, SMIM15, SMIM19, SMURF2, SNAI3, SNAP25, SNAP91, SNAPC3, SNCB, SNRNP25, SNRPC, SNRPD1, SNRPD3, SNX4, SNX6, SOAT1, SOCS4, SOCS7, SORT1, SOX11, SOX30, SPATA25, SPATA2L, SPIRE2, SPMIP5, SPOCK2, SPOP, SPR, SPRED1, SPRY2, SREK1IP1, SRGAP2, SRGAP2B, SRGAP2C, SRMS, SRP14, SRRD, SRRM1, SRRM3, SRSF12, SS18, SS18L1, SS18L2, ST7L, STARD10, STARD13, STAU2, STBD1, STEAP3, STING1, STK25, STK33, STK35, STMN3, STOM, STON2, STRN3, STRN4, STX2, STX4, STXBP5, SUDS3, SUGT1, SUPT20H, SUSD2, SVEP1, SVIP, SYMPK, SYNCRIP, SYNE3, SYNE4, SYNGAP1, SYNGR3, SYNRG, SYT1, SYT3, SYTL3, TAB3, TACSTD2, TADA1, TAF1A, TAF1D, TAF6, TAF6L, TAF7, TAF9B, TAGLN2, TANC1, TANK, TAOK1, TAP2, TARS3, TAS2R8, TASP1, TBC1D12, TBC1D17, TBC1D2, TBC1D22B, TBC1D24, TBC1D4, TBC1D9B, TBKBP1, TBL1X, TBPL1, TBX1, TBX6, TBXAS1, TC2N, TCEANC, TCERG1L, TCF19, TCIM, TCN2, TCP1, TCP11L1, TCTA, TCTN2, TDP1, TECPR2, TEDC1, TEKT5, TERF2, TERF2IP, TES, TEX19, TEX2, TEX30, TFB2M, TFCP2, TFF1, TFF2, TFPT, TFRC, TGS1, THAP11, THAP4, THAP8, THOC1, THOC6, THSD7A, TIAL1, TIAM2, TIGD7, TIMM10B, TIMP3, TLCD3A, TM9SF2, TMA16, TMBIM6, TMCC1, TMCO4, TMED2, TMED7, TMEM101, TMEM106A, TMEM106C, TMEM144, TMEM145, TMEM164, TMEM185A, TMEM185B, TMEM192, TMEM198, TMEM217, TMEM229A, TMEM230, TMEM231, TMEM254, TMEM263, TMEM39B, TMEM41A, TMEM50B, TMEM65, TMEM80, TMEM86A, TMEM87A, TMF1, TMPO, TMSB15A, TMSB4X, TNFRSF10B, TNFRSF13C, TNFRSF19, TNFRSF6B, TNIK, TNRC6B, TOMM40, TOMM7, TOR1AIP2, TPD52, TPGS1, TPGS2, TPMT, TPP1, TPRG1L, TPT1, TRAIP, TRAPPC1, TRAPPC10, TRAPPC2L, TRAPPC3, TRIM13, TRIM24, TRIM25, TRIM26, TRIM39, TRIM5, TRIM52, TRIP13, TRMT112, TRMT5, TRMT9B, TRMU, TRPM4, TRPV5, TSLP, TSNAXIP1, TSPAN1, TSTD3P, TTC21A, TTC39C, TTC5, TTI1, TTLL11, TTLL12, TTLL4, TUBGCP4, TULP3, TUT7, TVP23C, TXNDC15, TXNL4B, TXNRD2, TXNRD3, U2SURP, UAP1L1, UBA2, UBA6, UBAP1, UBE2G2, UBE2H, UBE2S, UBE4A, UBL4A, UBN1, UBQLNL, UBR3, UBR7, UBXN2B, UCHL5, UCK1, UHRF1, ULK2, ULK4, UNC50, UPRT, UQCRC2, UQCRHL, URB2, USP1, USP13, USP28, USP39, USP4, USP40, USP42, USP46, USP49, UXT, VAMP7, VAX1, VCPIP1, VDR, VEZT, VGLL3, VIPR2, VKORC1L1, VLDLR, VMP1, VPS13B, VPS37B, VPS9D1, VRK3, VSIG10, VSTM2A, VSTM4, VTI1B, VWA8, VXN, WASHC2C, WASHC3, WASHC4, WBP11, WBP2, WBP4, WDFY1, WDFY2, WDR18, WDR25, WDR35, WDR36, WDR44, WDR45B, WDR5, WDR6, WDR7, WDSUB1, WFS1, WIPF3, WNK4, WNT5A, WTIP, WWP2, XBP1, XKR8, XKR9, XPO4, XPO6, XRCC5, XYLB, YARS1, YARS2, YIPF1, YIPF4, YJU2, YTHDC2, YTHDF1, YWHAE, ZBED8, ZBTB1, ZBTB25, ZBTB7B, ZBTB8A, ZC2HC1C, ZC3H12A, ZCCHC14, ZCCHC24, ZCCHC7, ZDHHC1, ZDHHC6, ZFAND1, ZFHX2, ZFP64, ZFP69, ZFP69B, ZFTRAF1, ZFX, ZGPAT, ZHX1-C8orf76, ZKSCAN4, ZMAT3, ZMAT4, ZMPSTE24, ZMYM5, ZMYND15, ZMYND8, ZNF101, ZNF106, ZNF112, ZNF124, ZNF148, ZNF16, ZNF160, ZNF174, ZNF200, ZNF219, ZNF232, ZNF234, ZNF239, ZNF24, ZNF26, ZNF267, ZNF286A, ZNF3, ZNF318, ZNF324, ZNF329, ZNF34, ZNF35, ZNF365, ZNF396, ZNF423, ZNF426, ZNF432, ZNF436, ZNF460, ZNF467, ZNF471, ZNF485, ZNF496, ZNF516, ZNF527, ZNF540, ZNF543, ZNF546, ZNF574, ZNF575, ZNF581, ZNF608, ZNF610, ZNF618, ZNF620, ZNF628, ZNF639, ZNF660, ZNF670, ZNF684, ZNF695, ZNF700, ZNF701, ZNF706, ZNF736, ZNF738, ZNF750, ZNF75A, ZNF76, ZNF763, ZNF891, ZNF93, ZNFX1, ZNG1B, ZP1, ZPR1, ZSCAN1, ZSCAN12, ZSCAN22, ZSCAN30, ZSWIM5, ZZEF1, ZZZ3
Column: 44321_2024_88_MOESM7_ESM.xlsx-Sheet1-Unnamed_2

Paper: PMC11251193 (part 3 of 5)
